Gene lists read by software from the paper's tables and supplementary files (Rummagene). Names were converted to human gene symbols, whatever the organism studied; row order is not kept.

Genes (6): C2 C3 C4A C5 C6 RLN2
Column: 41467_2025_62322_MOESM1_ESM.pdf-5-Cu

Paper: PMC12325995
